Source: Rummagene, which extracts columns of genes from supplementary tables. Genes are given as human symbols even where the study used another organism, and not in the table's order.

Genes (7): LAG3, PTPRC, TIGIT, CD19, CD38, CD8A, B3GAT1
Column: ofae404_supplementary_data.docx-1-Skin_phenotyping_panel

Paper: PMC11295207
